Paper: PMC10782609
Gene lists read by software from the paper's tables and supplementary files (Rummagene). Names were converted to human gene symbols, whatever the organism studied; row order is not kept.

Column: 12920_2023_1792_MOESM2_ESM.xlsx-Table_S2-Table_S2_1755_DEGs_between_the_LR_and_HR_subgroups
Caption: subgroups revealed that 1755 genes were differentially expressed between LR and HR subgroups (Table **S2**)  Supplementary Material 2
Genes (1731): A2ML1, AADAC, AADACL2, AADAT, ABAT, ABCA13, ABCA8, ABCC4, ABTB2, ACAN, ACBD7, ACHE, ACMSD, ACOX2, ACP7, ACSL6, ACSM1, ACSM2A, ACTG2, ACTL8, ACTR3B, ACY3, ADAM18, ADAM29, ADAMTS15, ADAMTS3, ADAMTSL5, ADCY1, ADD2, ADGB, ADGRE3, ADGRG2, ADH1B, ADIPOQ, AFF2, AGBL1, AGMO, AGR3, AGTR1, AGXT, AHSG, AICDA, AIF1L, AIPL1, AK5, AKAP19, AKR1B15, AKR1E2, ALDOB, ALK, ALKAL1, ALKAL2, ALPG, ALPI, ALPP, ALX1, ALX3, AMBN, AMELX, AMN, AMPH, AMTN, AMY2A, ANGPT1, ANKFN1, ANKLE1, ANKRD1, ANKRD30A, ANKRD30BL, ANKRD33, ANKRD34B, ANKRD34C, ANKRD45, ANKRD62, ANKRD7, ANKS4B, ANKS6, ANTXRL, ANXA8, ANXA8L1, APBA1, APBA2, APCDD1L, APCS, APOA1, APOA2, APOB, APOBEC3B, APOBEC4, APOC3, APOF, APOH, AQP10, AQP12B, AQP2, AQP5, AQP7, AREG, ARHGAP36, ARHGAP40, ARHGEF38, ARHGEF4, ARID3C, ARL14, ARL9, ART3, ASB18, ATCAY, ATOH7, ATP10B, ATP1A4, ATP2B2, ATP2B3, ATP4A, ATP4B, ATP6V0A4, ATP6V1C2, AUNIP, AURKB, AVPR1B, AWAT1, AWAT2, B3GAT1, B3GNT3, B3GNT4, B3GNT5, B3GNT7, B4GALNT1, BAIAP2L2, BARHL2, BARX1, BBOX1, BCHE, BCL11A, BCL2L10, BCL2L14, BEND4, BIRC5, BLACAT1, BMAL2, BMERB1, BMP5, BMPR1B, BNC1, BNIP5, BPI, BPIFA1, BRSK2, BTBD17, BTG2, BTN1A1, BUB1, C10orf71, C10orf90, C11orf86, C11orf87, C12orf56, C13orf42, C14orf180, C16orf90, C18orf63, C1QL2, C1QL4, C1orf141, C1orf94, C22orf31, C4A, C4B, C4BPA, C4orf51, C4orf54, C5AR2, C5orf46, C6, C6orf15, C7orf33, C8A, C8orf34, C9, CA1, CA10, CA12, CA2, CA9, CABCOCO1, CABP4, CABP7, CACNA1B, CACNA1F, CACNA1S, CACNG2, CACNG5, CALB2, CALCA, CALCB, CALML5, CAMKV, CAPN6, CAPN8, CAPN9, CAPNS2, CASP14, CATSPERQ, CAVIN2, CBS, CBX2, CCDC166, CCDC170, CCDC172, CCDC175, CCDC187, CCDC196, CCDC74A, CCDC74B, CCKBR, CCL14, CCL25, CCL7, CCN6, CCNA1, CCNE1, CCR6, CD300LG, CD5L, CDC20, CDC20B, CDC25A, CDCA2, CDCA3, CDCA7, CDCA8, CDH12, CDH16, CDH18, CDH19, CDH3, CDH4, CDHR4, CDKN2A, CDX2, CEACAM19, CELF3, CELF4, CENPA, CENPVL3, CENPW, CEP295NL, CERKL, CFAP43, CFAP46, CFAP57, CFAP69, CFAP77, CFAP97D2, CFAP99, CFB, CFC1, CFD, CFHR4, CFTR, CGA, CGB5, CHAD, CHAT, CHD5, CHGA, CHGB, CHI3L1, CHI3L2, CHIT1, CHODL, CHRD, CHRM1, CHRM2, CHRM3, CHRNA5, CHRNA6, CHST4, CHST6, CHST8, CHST9, CIB2, CIB4, CIDEA, CIDEC, CIMIP1, CIMIP2C, CITED1, CKM, CLCN4, CLDN10, CLDN2, CLDN25, CLDN6, CLDN9, CLEC18A, CLEC2L, CLEC3A, CLEC4M, CLIC6, CLRN1, CLRN3, CLTRN, CLVS2, CMTM5, CNGA1, CNGA2, CNGB1, CNIH2, CNKSR2, CNMD, CNNM1, CNTN6, CNTNAP5, COCH, COL11A2, COL19A1, COL20A1, COL22A1, COL26A1, COL2A1, COL4A3, COL4A6, COL9A1, COL9A3, CORO6, COX6B2, COX7B2, CPA1, CPA2, CPA4, CPB1, CPHXL, CPN1, CR2, CRABP1, CREB3L3, CRH, CRISP1, CRLF1, CRNN, CRP, CRYAB, CRYBA2, CSAG1, CSAG2, CSAG3, CSH2, CSMD3, CSN1S1, CSN2, CSN3, CSPG4, CSRP2, CSRP3, CST2, CST4, CST5, CT45A10, CT83, CTCFL, CTSE, CTSV, CTXN3, CWH43, CX3CR1, CXCL14, CXCL5, CXCR1, CYBRD1, CYP11A1, CYP17A1, CYP19A1, CYP1A1, CYP21A2, CYP24A1, CYP27C1, CYP2A13, CYP2A6, CYP2A7, CYP2B6, CYP2C8, CYP2W1, CYP39A1, CYP4A11, CYP4A22, CYP4F2, CYP4F22, CYP4F8, CYP4X1, CYP4Z1, DACT2, DAW1, DAZL, DCAF12L1, DCD, DCHS2, DCX, DDC, DDN, DEFB124, DEFB132, DEFB4A, DEPDC1, DEUP1, DGAT2L6, DHRS9, DIPK1C, DIRAS3, DLK1, DLL3, DLX2, DLX5, DLX6, DMBT1, DMKN, DMP1, DMRT1, DMRT3, DMRTA1, DMRTA2, DNAAF1, DNAAF3, DNAAF6, DNAH17, DNAI2, DNAI7, DNER, DNMT3B, DOCK3, DPP10, DPP6, DPPA2, DPRX, DPYSL5, DRAXIN, DRD1, DRD2, DRD5, DRGX, DSC2, DSC3, DSCAM, DSG1, DSG3, DUSP9, DYNC1I1, E2F2, EBLN1, ECEL1, ECM1, EDAR, EDDM3B, EFCAB12, EFCAB3, EFNA2, EGFR, EGR3, ELAVL2, ELAVL3, ELAVL4, ELF5, ELOA2, ELOVL4, ELSPBP1, EMILIN3, EML5, EN1, EN2, ENPP3, EPB42, EPHA7, EPHB1, EPHB3, EPHB6, EPHX3, EPO, ERFE, ERICH3, ERICH5, ERLN, ERN2, ESX1, ESYT3, ETV3L, EVX1, EXTL1, EZHIP, F2, F7, F9, FABP1, FABP4, FABP7, FADS6, FAM107A, FAM131C, FAM133A, FAM163B, FAM171A1, FAM171A2, FAM177B, FAM187B, FAM240A, FAM3D, FAM81B, FAM9A, FAM9C, FATE1, FBN2, FBN3, FBXW10, FDCSP, FERMT1, FETUB, FEV, FEZF1, FGA, FGB, FGD3, FGF10, FGF19, FGF21, FGF23, FGF4, FGF8, FGF9, FGFBP2, FGFR4, FGG, FGL1, FLG2, FLT3, FMO3, FNDC7, FOLH1, FOLR1, FOS, FOSB, FOSL1, FOXA2, FOXC1, FOXC2, FOXD1, FOXE3, FOXG1, FOXI3, FOXJ1, FOXL1, FOXL2, FOXL2NB, FOXM1, FREM3, FRMD3, FRMPD4, FSCN1, FSD1, FSTL5, FTCD, FTHL17, FTMT, FXYD4, FYB2, FZD9, GABBR2, GABRA1, GABRA3, GABRA4, GABRA5, GABRB1, GABRG2, GABRG3, GABRP, GABRQ, GAD1, GADL1, GAGE1, GAGE2A, GAL, GAL3ST3, GALNT13, GALNT17, GALNT5, GARIN5B, GASK1B, GBX2, GC, GCG, GCNT2, GDF10, GDF5, GDF9, GDNF, GDPD2, GFRA3, GGH, GGTLC2, GHRH, GHSR, GIPR, GJB3, GJB5, GJB7, GJD2, GKN2, GLP1R, GLP2R, GLRA2, GLRA3, GLUL, GLYAT, GLYATL3, GMNC, GNA14, GNAT3, GNG3, GNG4, GOLGA6L7, GP2, GPC2, GPD1, GPM6A, GPM6B, GPR101, GPR156, GPR158, GPR15LG, GPR55, GPR63, GPR88, GPRIN2, GPT2, GRIA2, GRIK1, GRIN2A, GRIN2B, GRK1, GRM6, GRM7, GSC2, GSDMC, GSG1L, GSTA1, GSTA5, GSTM5, H1-1, H1-5, H2AC14, H2AP, H2BC14, H3C2, H4C13, HACD1, HAND1, HAO1, HAO2, HAPLN1, HAPLN3, HBQ1, HCRTR2, HDAC9, HDC, HELT, HIF3A, HJV, HKDC1, HMGA2, HMSD, HNF1B, HOATZ, HORMAD1, HOXB1, HOXD11, HOXD12, HOXD13, HP, HPD, HPDL, HPX, HR, HRCT1, HRH3, HRK, HS3ST4, HSD17B13, HSD3B1, HSD3B2, HSPB3, HTN1, HTR3B, HTR6, IAPP, IBSP, ICAM5, ID4, IDO1, IFITM5, IFNL1, IFNL2, IFNL3, IGF2BP1, IGF2BP2, IGF2BP3, IGFALS, IGFBP1, IGSF1, IGSF11, IGSF23, IL12RB2, IL13RA2, IL17B, IL1R2, IL20, IL22RA2, IL34, IL36B, IL36G, IL36R, IL36RN, IL9, IMPA2, INA, INAVA, INHBE, INS, INSL3, INSL4, IQCJ, IQCM, IRX1, IRX4, ISL2, ISX, ITIH1, ITIH2, ITIH3, ITPRID1, IVL, IZUMO2, JPH2, KANK4, KBTBD12, KCNA2, KCNA4, KCNA6, KCNB2, KCNC2, KCND3, KCNE4, KCNG1, KCNH1, KCNH2, KCNH7, KCNH8, KCNJ12, KCNJ16, KCNJ18, KCNK16, KCNK5, KCNK9, KCNMB2, KCNN4, KCNQ2, KCNQ4, KCNS1, KCNT1, KCNU1, KCNV1, KHDRBS3, KIF12, KIF1A, KIF2C, KIR2DL1, KIR3DL3, KIRREL3, KLF14, KLHL1, KLHL34, KLHL38, KLHL41, KLK1, KLK10, KLK12, KLK13, KLK14, KLK15, KLK5, KLK6, KLK7, KLK8, KLRG2, KNCN, KNG1, KPLCE, KPRP, KRT1, KRT12, KRT14, KRT16, KRT17, KRT20, KRT222, KRT23, KRT24, KRT25, KRT33B, KRT34, KRT35, KRT38, KRT40, KRT5, KRT6B, KRT6C, KRT72, KRT75, KRT78, KRT81, KRT83, KRT85, KRT86, KRT9, KRTAP17-1, KRTAP3-3, KRTAP9-4, L1CAM, L3MBTL4, LACRT, LALBA, LAMB4, LAMP3, LANCL3, LCE1A, LCE1B, LCE1C, LCE1D, LCE1E, LCE1F, LCE2B, LCE2C, LCE2D, LCE3A, LCE3D, LCE5A, LCE6A, LCN2, LCN6, LCT, LCTL, LDHB, LDLRAD1, LEFTY2, LEMD1, LEP, LGALS9B, LGALS9C, LGR5, LGR6, LGSN, LHCGR, LHFPL3, LHFPL7, LHX2, LHX3, LHX5, LHX8, LIN28A, LIN28B, LINGO2, LIPF, LIPJ, LIPK, LIX1, LMO1, LMO3, LMO4, LMOD2, LORICRIN, LOXL4, LPIN1, LPO, LRG1, LRP1B, LRP8, LRRC31, LRRC46, LRRC53, LRRC71, LRRTM1, LRRTM3, LRRTM4, LTF, LY6D, LY6K, LYPD1, LYPD4, LYZL1, MAB21L2, MAG, MAGEA1, MAGEA10, MAGEA3, MAGEA4, MAGEA6, MAGEA9, MAGEA9B, MAGEB1, MAGEB16, MAGEB17, MAGEB4, MAGEC2, MALRD1, MAMLD1, MAOA, MAP2, MAP3K15, MAP3K19, MAP3K21, MAP7D2, MAPT, MARCO, MAS1, MAST1, MATN1, MATN4, MC4R, MCCD1, MCF2L2, MCHR2, MCM10, MDFI, MDGA2, MEIG1, MEIOB, MEIOC, MELK, MELTF, MEPE, MET, MEX3A, MFGE8, MGAM, MGAM2, MIA, MID1, MINDY4B, MKRN3, MLC1, MLLT11, MMP12, MMP20, MMP26, MMP7, MOG, MOGAT1, MORC1, MPZ, MRLN, MS4A6E, MSI1, MSLN, MTHFD1L, MTNR1A, MUC1, MUC15, MUC16, MUC5AC, MUC7, MUCL1, MYBL1, MYBL2, MYCN, MYEOV, MYF5, MYF6, MYH1, MYH2, MYH7, MYL1, MYL2, MYL7, MYO3A, MYO3B, MYOC, MYOG, MYOM2, MYOZ1, MYPN, MYT1L, NAA11, NANOS1, NAT1, NAT16, NAV3, NBPF4, NBPF6, NCALD, NCAM1, NCAN, NCCRP1, NCMAP, NCR2, NDC80, NDRG1, NECAB2, NEK10, NELL2, NES, NETO2, NEUROD1, NEUROD2, NEUROG2, NEUROG3, NFIB, NGB, NIPAL4, NKX2-2, NKX2-3, NKX2-5, NKX6-3, NLRP10, NLRP11, NLRP13, NLRP5, NLRP7, NLRP8, NMU, NOBOX, NOL4, NOSTRIN, NOTUM, NPBWR1, NPFFR1, NPFFR2, NPIPA7, NPM2, NPR3, NPSR1, NPTX2, NPY, NPY1R, NPY2R, NPY4R, NPY5R, NR1H4, NR1I2, NR2E1, NR5A1, NRAP, NRG3, NRSN1, NRTN, NRXN1, NSG2, NT5DC2, NT5DC4, NTN4, NTS, NTSR1, NTSR2, NUDT11, NUTM1, NXNL2, NXPH1, NXPH2, NXPH4, OCA2, ODAM, ODC1, OGDHL, OLAH, OLFM2, OLFM4, OLIG1, OLIG2, OMD, ONECUT1, ONECUT2, ONECUT3, OOEP, OPRD1, OPRK1, OPRPN, OR10A2, OR10G7, OR10H1, OR10Q1, OR13A1, OR13G1, OR1F1, OR2AG1, OR2H2, OR2S2, OR3A3, OR4B1, OR4D10, OR52N2, OR56A3, OR5AU1, OR6B3, OR7A5, OR7C1, OR8A1, OR8D1, ORC1, ORC6, ORM2, OSR1, OSTN, OTOG, OTOP1, OTOP3, OTX1, OTX2, OVCH1, OVOL3, OXGR1, P2RY4, PABPC1L2A, PABPC1L2B, PADI2, PADI3, PAEP, PAGE1, PAGE4, PANX3, PAPPA2, PAQR9, PASD1, PAX1, PAX3, PAX6, PAX7, PCARE, PCBP3, PCDH10, PCDH15, PCDH8, PCDH9, PCDHAC2, PCDHB9, PCK1, PCP4, PCP4L1, PCSK1N, PCSK4, PCSK9, PCYT1B, PDCL2, PDE6A, PDE9A, PDIA2, PDK4, PDX1, PDZK1, PDZRN4, PEBP4, PEG3, PENK, PERCC1, PF4V1, PFKP, PGBD5, PGLYRP2, PGPEP1L, PGR, PHF24, PHGDH, PHKG1, PHOX2A, PHYHD1, PHYHIPL, PI3, PIERCE1, PIF1, PIGR, PIMREG, PIRT, PITPNM3, PKP1, PLA2G2A, PLA2G2C, PLAAT1, PLAT, PLCH1, PLD5, PLEKHG4B, PLET1, PLG, PLIN1, PLIN4, PLK1, PM20D2, PMP2, PNLDC1, PNMA3, PNMA5, PNMA6A, PNMA6E, PNMT, POM121L2, POMC, POPDC3, POTEC, POTED, POU2AF3, POU3F2, POU3F3, POU3F4, POU4F1, POU4F3, POU5F1, POU5F1B, POU6F2, PPARGC1A, PPP1R14C, PPP1R17, PRAME, PRB1, PRB2, PRB4, PRDM13, PRKCG, PRKX, PRM1, PRODH2, PROK2, PROKR1, PROM1, PROX1, PRPH, PRR18, PRR20G, PRR27, PRSS12, PRSS2, PRSS3, PRSS33, PRSS41, PRSS55, PRTFDC1, PSAT1, PSD3, PSG11, PSG3, PSMA8, PSORS1C2, PTCHD1, PTGER3, PTGS2, PTH2R, PTHLH, PTPRT, PTPRZ1, PTX3, PYDC1, PZP, QRFPR, QRICH2, R3HDML, RAB6B, RAD51AP1, RAD51AP2, RAD54L, RAET1L, RAI2, RALGPS2, RALYL, RAPSN, RASAL1, RASD2, RASGEF1C, RASGRF1, RAX, RBFOX3, RBM46, RCOR2, RDH10, REDIC1, REEP6, RELN, RFLNA, RFPL4B, RGMA, RGR, RGS20, RGS22, RGS5, RHEX, RIMBP2, RIPPLY2, RIT2, RLBP1, RLN3, RNASE10, RNF150, RNF182, RNF222, ROPN1, ROPN1B, ROPN1L, ROS1, RPE65, RPRM, RPRML, RPTN, RSPH1, RSPO2, RSPO4, RTL1, RTL9, RTN1, RTP1, RTP3, RUMY2, RUMY3, RUMY4, RXFP4, RYR1, RYR2, RYR3, S100A1, S100A2, S100A5, S100B, SACK1D, SAGE1, SALL3, SATL1, SBSN, SCEL, SCG2, SCG3, SCGB1A1, SCGB1D2, SCGB1D4, SCGB3A2, SCGN, SCML2, SCN2B, SCRG1, SCRT2, SCUBE1, SCUBE2, SCUBE3, SDR9C7, SEC14L2, SEC14L3, SEC14L4, SELENOV, SEMG1, SEMG2, SEPTIN3, SERPINA1, SERPINA10, SERPINA11, SERPINA3, SERPINA4, SERPINA6, SERPINB11, SERPINB12, SERPINB5, SERPINB7, SERPINC1, SFRP1, SFRP5, SFTPC, SH2D5, SH2D7, SH3GL2, SH3GL3, SHC4, SHH, SHISA3, SHROOM1, SIM1, SIM2, SIX3, SIX6, SKA1, SLC12A3, SLC14A2, SLC15A1, SLC16A12, SLC17A4, SLC17A8, SLC18A3, SLC1A1, SLC1A6, SLC22A10, SLC22A16, SLC25A48, SLC26A5, SLC26A7, SLC26A9, SLC27A6, SLC28A1, SLC2A12, SLC30A10, SLC30A8, SLC35F1, SLC35F3, SLC38A11, SLC38A3, SLC38A8, SLC39A12, SLC39A6, SLC40A1, SLC43A3, SLC4A4, SLC5A7, SLC60A1, SLC6A11, SLC6A15, SLC6A17, SLC6A19, SLC6A2, SLC6A5, SLC7A2, SLC7A4, SLC7A5, SLC9A4, SLCO1A2, SLCO1B3, SLCO4C1, SLCO5A1, SLCO6A1, SLITRK1, SLITRK3, SLITRK6, SLPI, SLURP1, SMC1B, SMCO1, SMIM45, SMOC1, SMPX, SMR3B, SMTNL2, SNAP91, SNORC, SNTG1, SNTN, SNX22, SOHLH1, SOHLH2, SORCS3, SOSTDC1, SOWAHA, SOX1, SOX10, SOX11, SOX14, SOX15, SOX21, SOX30, SOX6, SOX8, SP8, SPAAR, SPACDR, SPAG17, SPAG6, SPANXC, SPATA21, SPATA22, SPATA3, SPATA4, SPATA6L, SPDYC, SPEF1, SPHKAP, SPIC, SPINK4, SPINK6, SPMAP2L, SPMIP2, SPO11, SPOCK3, SPPL2C, SPRR2A, SPRR2B, SPRR2D, SPRR2E, SPRR2F, SPRR2G, SPRR3, SPRR4, SPSB4, SRD5A1, SRRM4, SRSF12, SST, SSTR1, SSX3, ST18, ST8SIA1, ST8SIA3, STAC, STAC2, STAG3, STAR, STATH, STC2, STEAP1B, STEAP4, STH, STK33, STMN1, STMN4, STOX2, STPG4, STRA8, STX19, STXBP5L, STXBP6, SULT1C3, SULT1C4, SUN3, SUSD3, SV2C, SYCE1L, SYCP2L, SYNM, SYNPR, SYT1, SYT14, SYT8, SYT9, SYTL5, TAAR1, TAAR6, TAC1, TAF4B, TAF7L, TAFA3, TAFA4, TAGLN3, TAS1R1, TBC1D26, TBC1D3B, TBC1D3D, TBR1, TBX10, TBXT, TCEAL2, TCF21, TCF7L1, TCHHL1, TCIM, TCN1, TCP11, TDRD12, TDRD15, TEKT1, TEKT2, TENM1, TERB2, TERT, TET1, TEX13D, TEX15, TEX47, TEX55, TFCP2L1, TFF1, TFF2, TGFA, TGM1, TICRR, TIMP4, TKTL1, TKTL2, TLX1, TLX3, TM4SF4, TM4SF5, TMC3, TMC5, TMCC2, TMEM108, TMEM132C, TMEM132E, TMEM151A, TMEM151B, TMEM158, TMEM171, TMEM178B, TMEM179, TMEM196, TMEM213, TMEM215, TMEM229A, TMEM26, TMEM72, TMEM74, TMEM82, TMEM95, TMIGD1, TMOD1, TMPRSS11A, TMPRSS12, TMPRSS15, TMPRSS5, TMSB15A, TMSB15B, TNFRSF10C, TNNI2, TPH2, TPPP2, TPRG1, TPSD1, TRARG1, TREX2, TRHR, TRIM10, TRIM15, TRIM2, TRIM29, TRIM43, TRIM49, TRIM67, TRIM71, TRIM72, TRIML2, TRIP13, TRPM5, TRPM6, TRPM8, TRPV3, TRPV4, TRPV6, TSPYL6, TTC36, TTK, TTLL2, TTLL4, TTLL8, TTR, TTYH1, TUBA3D, TUBA3E, TUBB2B, TUBB4A, TUNAR, UBASH3B, UBE2C, UBE2U, UBXN10, UCHL1, UCMA, UCP1, UGT1A1, UGT1A10, UGT1A6, UGT1A7, UGT2B11, UGT2B4, UGT2B7, UGT3A2, UGT8, ULBP1, ULBP2, ULBP3, UMOD, UNC13C, UNC80, UNC93A, UPK2, UROC1, USH1G, VASH2, VAX1, VGF, VGLL1, VIPR2, VIT, VMO1, VRTN, VSIG10L2, VSNL1, VSTM5, VSX2, VWA2, VWC2, WDR38, WDR87, WFDC5, WFDC6, WIF1, WNK3, WNT10A, WNT16, WNT6, XAGE2, XAGE3, XAGE5, XIRP2, XK, XKR3, XKR9, ZAR1L, ZBBX, ZBTB18, ZBTB8B, ZDHHC19, ZFP42, ZIC1, ZIC3, ZIC4, ZIC5, ZMYND10, ZNF280A, ZNF280B, ZNF385B, ZNF385D, ZNF454, ZNF462, ZNF488, ZNF492, ZNF536, ZNF552, ZNF560, ZNF648, ZNF679, ZNF695, ZNF711, ZNF716, ZP2, ZP4, ZPBP2, ZSCAN4

Column: 12920_2023_1792_MOESM1_ESM.xlsx-Sheet1-Table_S1_79_glutamine_metabolism_genes
Caption: were involved in biological processes such as glutamine synthesis, degradation, transport, and regulation (Table **S1**)  Supplementary Material 1
Genes (78): AADAT, ADHFE1, AGMAT, ALDH18A1, ALDH4A1, ALDH5A1, AMDHD1, ARG1, ARG2, ARHGAP11B, ART4, ASL, ASNS, ASNSD1, ASRGL1, ASS1, ATCAY, ATP2B4, CAD, CLN3, CPS1, CTPS1, CTPS2, DAO, DDAH1, DDAH2, DGLUCY, FAH, FPGS, FTCD, GAD1, GAD2, GCLC, GCLM, GFPT1, GFPT2, GGT1, GLS, GLS2, GLUD1, GLUD2, GLUL, GLYATL1, GLYATL1B, GMPS, GOT1, GOT2, HAL, LGSN, MECP2, MTHFS, NAGS, NIT2, NOS1, NOS2, NOS3, NOXRED1, NR1H4, OAT, OTC, PFAS, PHGDH, PPAT, PRODH, PRODH2, PYCR1, PYCR2, PYCR3, RIMKLA, RIMKLB, SIRT4, SLC25A12, SLC38A1, SLC39A8, SLC7A11, SLC7A7, TAT, UROC1
